Paper: PMC6013502
Gene lists read by software from the paper's tables and supplementary files (Rummagene). Names were converted to human gene symbols, whatever the organism studied; row order is not kept.

Column: 41467_2018_4365_MOESM8_ESM.xlsx-All-Gene; 41467_2018_4365_MOESM8_ESM.xlsx-All-gene; 41467_2018_4365_MOESM9_ESM.xlsx-Gene-based-NS-Gene; 41467_2018_4365_MOESM9_ESM.xlsx-Gene-based-S-Gene; 41467_2018_4365_MOESM9_ESM.xlsx-Disease_Age_Fam_NS-Gene; and 2 more
Caption: correlations, plus seven genes with suggestive DAP–EAP evidence backed by literature (Table 1), in **6**  Supplementary Data 6
Genes (47): IP6K1 IRF8 GALC RNASET2 SEC16A CLN3 SLC22A5 USP4 SGF29 JAZF1 TNPO3 GSDMA TNFRSF14 IL23R ITGAL TYK2 ENTR1 FUT2 CPEB4 THBS3 ORMDL3 CARD9 PTGER4 GPX1 IL18R1 ATG16L1 INKA1 APEH VCL IL18RAP LIME1 CISD1 STAT3 SLC22A4 TUFM PLCL1 GSDMB SLC25A28 ERAP2 SPNS1 NOD2 SKAP2 NDFIP1 IRGM PGAP3 ANKRD55 LNPEP

Column: 41467_2018_4365_MOESM5_ESM.xlsx-CRM_WITH_NEGATIVE_THETA-Gene
Caption: Using this approach, we clustered the 2**3**  Supplementary Data 3
Genes (198): SPINT2 DNASE2 UPP1 IFNAR2 DENND6B TRIOBP PNP GBA1 GDPD5 DUSP3 TBCA ENTREP3 TMBIM4 PLAC8 NDFIP1 TOR1B ACAD8 NELL2 RIMS3 VPS37C DHX32 SLC8B1 GRAMD1A C19orf53 CDK2AP1 NUP42 SCARB2 SNRNP25 DHRS4 NOD2 YWHAH SLCO4C1 SREBF1 GPD1L GIMAP4 FRG1 DDX52 RBL2 SELL KIFAP3 GAB2 ADPRM YBX3 BMAL1 PCTP PAOX POLE3 C17orf58 MXI1 IDH2 BAZ2B NDUFA12 CD164 CBX6 DNM1L CASP1 IMP4 ACAT2 RABAC1 C12orf57 OPN3 PSMG1 DUT C9orf78 ZNHIT6 TMCO1 ALOX5AP FEZ2 ALDOC PPP2R3C GARRE1 ZFYVE21 CHI3L2 OTOF C7orf25 DNAJB6 PRPF19 TOM1L2 COMTD1 RABGAP1L CRISPLD2 RPA2 DHRS7 LSM1 ADA2 BTNL3 OCEL1 ZFAND2A RETREG1 SLC20A2 TSPAN13 TSTD1 CENPW CCDC25 THBD TXN ANXA4 COMMD7 NDUFAF1 PPP2R2D DAGLB PRDX5 SESN1 LTA4H LEPROTL1 SLC16A5 PADI2 TMEM50A ITM2B LYRM1 MANBA DDT SF3A3 CHD1L CARHSP1 MCUB MAPK13 B4GALT1 CORO1B PRXL2A ZNHIT3 FAS SLF2 OCIAD2 LRRFIP2 ATIC EIF2B2 CTSA MIF UFSP2 WDSUB1 ADCY3 MCOLN2 REEP5 TRPM4 EFR3A NMI ATPAF1 TIFA PSTPIP2 ARFGAP3 CLCN7 GSTP1 MAPRE1 CNPPD1 STIM1 ACADM NCF1 SH3BGRL3 MFGE8 EFTUD2 MPZL2 CCNG2 LDAF1 RPIA GSTA1 CNDP2 STX2 TRAF3IP2 PNKD ITCH CDC16 PAM ADCK2 CCDC32 PACSIN2 LGALS8 ZNF410 TWSG1 HTATIP2 MRPL51 TLE4 NAE1 BLMH PPM1M PSMG2 RABGGTB CDK2AP2 HEBP1 UBASH3B CAP1 SSBP4 CST3 CALM1 SESTD1 PRMT5 TSPO TBC1D2B SPAG1 OAT MLKL CYB5R3 ELMO1 PLOD1 ABHD6 DMAP1 SETDB2 STARD3NL

Column: 41467_2018_4365_MOESM9_ESM.xlsx-Gene-based-NS-CADD-Gene
Caption: correlations, plus seven genes with suggestive DAP–EAP evidence backed by literature (Table 1), in 659**7**  Supplementary Data 7
Genes (45): GPX1 RNASET2 CLN3 SPNS1 SKAP2 STAT3 SEC16A ERAP2 NDFIP1 TUFM JAZF1 SGF29 CARD9 ANKRD55 SLC22A5 ENTR1 LIME1 THBS3 ORMDL3 TNPO3 IRF8 GSDMB PLCL1 ATG16L1 LNPEP USP4 FUT2 SLC22A4 CISD1 TNFRSF14 IRGM TYK2 PGAP3 CPEB4 GALC ITGAL GSDMA INKA1 VCL PTGER4 SLC25A28 APEH IL18R1 IP6K1 IL18RAP

Column: 41467_2018_4365_MOESM7_ESM.xlsx-Missed_EAP-DAP_matches-Gene
Caption: support these links for 19 of them, however, with |ϑ| ≤ 0.6 (Supplementary Data **5**)  Supplementary Data 5
Genes (112): JRKL HSPA6 MST1 ITGB8 SLC22A5 CD40 NFATC1 MMEL1 SANBR CD302 IRF1 HLA-C IPMK TEF GART NFKBIZ UQCR10 TRPT1 DAP MTMR3 FADS2 PMPCA CREM SNX32 RIMBP3 MANBA ICAM1 SLC2A4RG F11R NKX2-3 HLA-DRB1 RASGRP1 CCDC88B UBA7 SLC10A4 RBM6 NUPR1 USF1 FADS1 CYTH1 TMBIM1 NKD1 TNFSF8 NDUFAF1 MAML2 RIT1 ITIH4 SULT1A2 PRKAB1 BORCS5 TAP2 EIF3C USP36 RPS6KA2 TMEM50B L3MBTL2 SULT1A1 ARPC2 SLC11A1 DLD PROCR PTGS2 SMURF1 QRICH1 TSTD1 CHADL ENTREP3 MYRF IL23R SLC22A4 RMI2 DNMT3B KIR2DL1 ERAP1 ADO PSORS1C1 PDLIM4 TRIM8 CCDC116 DEMA1 LGALS9 TRAF3IP2 SP140 GSDMA SNU13 LACC1 ITGA4 RPS6KB1 CCL2 CD244 CEP250 ADCY3 PRXL2A CCR3 BSN ZGPAT SLC9A3 FLRT1 CSDC2 GPX4 PHF5A PF4V1 MLH3 PMM1 HLA-DQB1 ZFP36L1 MSTO1 HLA-DQA1 IFNGR2 CCR1 RFTN2 ZNF300

Column: 41467_2018_4365_MOESM7_ESM.xlsx-Missed_EAP-DAP_matches-Best_Tissue_CD; 41467_2018_4365_MOESM7_ESM.xlsx-Missed_EAP-DAP_matches-Best_Tissue_UC; 41467_2018_4365_MOESM6_ESM.xlsx-CD-Cell_type; 41467_2018_4365_MOESM6_ESM.xlsx-UC-Cell_type
Caption: support these links for 19 of them, however, with |ϑ| ≤ 0.6 (Supplementary Data **5**)  Supplementary Data 5
Genes (5): CD8A CD4 FUT4 CD14 CD19

Column: 41467_2018_Article_4365.nxml--Genes_with_correlated_DAP_EAP
Caption: observed for at least 63 IBD risk loci, involving 99 genes (range per locus: **1**)  IBD risk loci for which at least one cis-eQTL association pattern (EAP) was found to match the disease association pattern (DAP)TNFRSF14PARK7DOCK7 USP1 ATG4CSLC30A7NOTCH2GBATHBS3 GBA MUC1THBS3DENND1BB3GNT2IL18R1(IL18RAP)MARS2 PLCL1PNKD GPBAR1ATG16L1CCR2CCR9KLHL18USP4GPX1 APEH IP6K1FAM212ASFMBT1CXCL5(PTGER4)ANKRD55 IL6STFOXD1ERAP2 LNPEP(SLC22A4) (SLC22A5)NDFIP1(IRGM)CPEB4HLA-DQA2BACH2SLC16A10THEMIS PTPRKRNASET2GNA12SKAP2JAZF1IRF5 TNPO3TSPAN33PTK2BTRIM35CARD9 INPP5E SEC16A SDCCAG3MTPAPCISD1VCLCAM2KGZMIZ1TSPAN14SLC25A28ZFP91TMEM258CTSW FIBPREXO2 NXPE1 NXPE4TREHGPR65(GALC)CHP1PRKCBTUFM SBK1 APOBR SGF29 CLN3 SPNS1RNF40ITGALZFP90IRF8GSDMB ORMDL3 PGAP3 (GSDMA)STAT3CD226PQLC1(TYK2)GNG8FUT2COMMD7UQCC1MMP24-AS1LIME1NRIP1UBE2L3EP300
Genes (41): SLC66A2 RNF40 CXCL5 MMP24OS HLA-DQA2 SLC30A7 MTPAP KLHL18 GBA1 THEMIS SLC16A10 THBS3 PRKCB EP300 ZFP91 ZFP90 NRIP1 TREH B3GNT2 BACH2 TRIM35 CD226 COMMD7 GNG8 DOCK7 MARS2 TSPAN33 GPR65 CCR2 IRF5 CHP1 SFMBT1 UQCC1 TMEM258 NOTCH2 PARK7 CCR9 FOXD1 DENND1B TSPAN14 PTK2B

Column: 41467_2018_4365_MOESM6_ESM.xlsx-CD-Gene
Caption: loci, involving 99 genes (range per locus: 1–6) (Table 1, Fig. 7, Supplementary Data **4**)  Supplementary Data 4
Genes (66): IL18R1 TMEM258 RNF40 GPX1 GSDMB MARS2 TSPAN33 MMP24OS JAZF1 BACH2 USP4 ZFP91 SEC16A FUT2 USP1 LIME1 ANKRD55 ORMDL3 IL6ST PGAP3 MTPAP TSPAN14 PLCL1 GBA1 SLC25A28 PTK2B ATG4C NOTCH2 ENTR1 PTPRK DOCK7 INPP5E THEMIS LNPEP CTSW ERAP2 B3GNT2 ATG16L1 CCR2 CHP1 SGF29 PARK7 UQCC1 NDFIP1 SKAP2 TNFRSF14 FOXD1 CISD1 CLN3 CPEB4 FIBP UBE2L3 APOBR CARD9 CAMK2G SBK1 PNKD STAT3 APEH ZMIZ1 SLC66A2 DENND1B TUFM GPR65 IP6K1 RNASET2

Column: 41467_2018_4365_MOESM6_ESM.xlsx-UC-Gene
Caption: loci, involving 99 genes (range per locus: 1–6) (Table 1, Fig. 7, Supplementary Data **4**)  Supplementary Data 4
Genes (60): PGAP3 PARK7 NXPE4 MMP24OS CCR9 IP6K1 TNNI2 USP4 GNG8 SBK1 TREH THBS3 IL18R1 NXPE1 NRIP1 IRF5 INPP5E GPR65 GBA1 TRIM35 ORMDL3 GNA12 LSP1 SGF29 SPNS1 VCL CISD1 ZFP91 ERAP2 TNFRSF14 REXO2 CXCL5 SLC30A7 PNKD COMMD7 INKA1 KLHL18 CLN3 EP300 ZFP90 GPX1 UBE2L3 SLC16A10 HLA-DQA2 IRF8 APEH CD226 GPBAR1 SFMBT1 GSDMB TNPO3 DENND1B APOBR PRKCB ZMIZ1 ITGAL NDFIP1 TUFM MUC1 CARD9
